Paper: PMC8763391
Gene lists read by software from the paper's tables and supplementary files (Rummagene). Names were converted to human gene symbols, whatever the organism studied; row order is not kept.

Column: fcell-09-795133.nxml--Terms
Caption: 5C,D. We further performed correlation analysis between SCG2 expression and various TIICs gene markers (**Table 2**)  Correlation analysis between SCG2 and markers of immune cellsCorT cell exhaustionCTLA4CD274 (PD-L1)PDCD1LG2 (PD-L2)HAVCR2TIGITBTLACD244CD96IDO1KDRTGFBR1GZMBLAG3MonocyteCSF1RTAMCD68IL10M1 MacrophageINOS (NOS2)COX2 (PTGS2)M2 MacrophageVSIG4MS4A4ACD8+TCD8BCD4+TCD40LG (CD40L)CXCR4T cell (general)CD3ECD2CD28Th1STAT4STAT1IFNGTh2STAT5ATh17IL17ATregSTAT5BTGFB1CD25 (IL2RA)B cellCD79ANeutrophilsCD11b (ITGAM)CCR7Natural Killer cellCD56 (NCAM1)KIR2DL1KIR2DL3KIR2DL4KIR3DL1KIR3DL2Dendritic cellHLA-DPA1BOCA-1 (CD1C)BOCA-4 (NRP1)CD11c (ITGAX)
Genes (37): VSIG4, STAT4, IL10, IDO1, MS4A4A, KIR2DL1, HLA-DPA1, CD68, LAG3, STAT5A, IL17A, STAT1, CD8B, CD244, CD96, CCR7, CD2, CD28, GZMB, TGFBR1, HAVCR2, CXCR4, BTLA, KIR3DL2, STIM1, TIGIT, CSF1R, STAT5B, KIR2DL4, CD3E, KIR2DL3, CD79A, CTLA4, KIR3DL1, IFNG, KDR, TGFB1
